Paper: PMC11771862
Gene lists read by software from the paper's tables and supplementary files (Rummagene). Names were converted to human gene symbols, whatever the organism studied; row order is not kept.

Column: pone.0318280.s005.xlsx-Autophagy-related_genes-Autophagy-related_genes
Genes (340): CHMP4B, HDAC1, EIF2AK3, TUBB2B, USP10, GRID1, ATG101, BNIP1, BIRC6, NLRC4, HIF1A, ATP13A2, ATG4B, SLC38A9, MLST8, PRKAR1A, FKBP1B, VIM, SAR1A, DYNC1LI1, CAPN2, ATIC, COASY, HGS, TOMM5, CASP1, MFN2, CAMKK2, LAMTOR1, VDAC1, PARK7, RAC1, ULK2, DRAM1, MTERF3, MAPK3, ITPR1, WIPI1, CD46, MAP2K7, TUBB4B, FTL, KLHL24, IKBKB, VPS37D, MAPK8, VPS28, MTMR3, BCL2L1, ATG3, SRC, INSR, DDIT3, TP73, MECP2, ITGA6, RUBCN, RRAGB, SPTLC1, RRAGC, GFAP, FOS, PTK6, SESN2, EIF2S1, TUBAL3, HSP90AA1, P4HB, VCP, SUPT20H, FAS, CX3CL1, ATG4D, VPS37B, EEF2K, ARL13B, GAPDH, VMP1, GRID2, CSNK2A2, TBK1, TUBA4A, DAPK2, GABARAPL1, CDKN2A, BCL2, LAMTOR3, GABARAPL2, LAMP1, DYNC1I2, MAP1LC3C, RAB24, NAF1, NPC1, CLN3, EGFR, GNAI3, NRG1, TUBA3C, TSC2, MBTPS2, UBAP1, PLIN2, MYC, DYNLL2, GAA, BAG3, WDR45, IFNG, CASP8, CSNK2B, CHAF1A, ATG12, SIRT2, TUBA4B, ST13, RAB33B, PRKAG3, IL24, CANX, ATG4C, BAK1, FOXO1, IFT88, TSC1, PGAM5, ATG2A, NCKAP1, ARSB, RPS6KB1, PLA2G6, CAPN1, ATF6, PRKAA2, SPNS1, AKT1S1, CALCOCO2, FADD, PIK3R4, EPAS1, WIPI2, ATG4A, RGS19, PCNT, CHMP6, MAP1LC3A, RB1CC1, CAPN10, HDAC6, RAB5A, TUBA1B, TP53, CSNK2A1, UBC, STK11, TUBB4A, ATG7, APOL1, FKBP1A, TM9SF1, CCL2, MFN1, PEX5, PPP1R15A, CFTR, DLC1, ARNT, TUBA1C, MTMR14, CHMP2B, PEX14, NRG3, ULK3, TNFSF10, HSPA8, ARSA, WDR45B, RB1, TOMM6, CASP4, HBB, TUBB2A, ATG16L1, CASP3, TP63, PRKAG1, EEF2, SIRT1, TOMM40, BNIP3, NAMPT, RPS27A, TSG101, KIF5B, TOMM20, SPHK1, ATM, MVB12A, ATG2B, ITGA3, ITGB1, PEA15, TUBA3D, DAPK1, RNASE1, PRKAB2, PELP1, GOPC, DYNLL1, UVRAG, IKBKE, UBB, CDKN1A, BAG1, PTEN, WDFY3, NKX2-3, DYNC1I1, TUBA3E, LAMTOR2, RACK1, RAF1, SQSTM1, TP53INP2, CAPNS1, EIF4EBP1, MTOR, CTSD, ERO1A, CFLAR, BNIP3L, CETN1, RAB11A, UBE2N, CDKN1B, NFKB1, DNAJB1, CTSB, MAPK1, VEGFA, VPS37C, CHMP2A, TUBB8B, DYNC1H1, DNAJB9, PRKAG2, MAP1LC3B, TUSC1, RAB7A, BAX, RAB1A, PRKCD, TUBB3, CHMP7, LAMTOR4, PRKN, CCR2, CXCR4, HSPA5, MAPK9, FUNDC1, LAMP2, PRKCQ, TOMM7, CHMP3, ATG16L2, RRAGD, FA2H, CTSL, DYNC1LI2, CHMP4C, TUBB6, BIRC5, MVB12B, PIK3C3, DEPTOR, DIRAS3, BECN1, RHEB, ITGB4, NRG2, USP30, HSF1, ACACA, VAMP7, RELA, SH3GLB1, PANK2, PINK1, IRGM, ATG10, HSPB8, ATF4, PEX3, DCAF17, SCP2, ATG5, RRAGA, UBA52, MAPK8IP1, PRKAA1, TUBB1, TOMM70, PRKAB1, ATG9A, VAMP3, ULK1, CP, EDEM1, BID, ATG13, TUBA8, CHMP4A, EEF1A1, ZFYVE1, VPS37A, NBR1, TUBA1A, AMBRA1, GTPBP2, RPTOR, ERN1, ATG14, NFE2L2, TOMM22, LAMTOR5, HSP90AB1, INS, TMEM74, TUBB8, SERPINA1, PLIN3, PARP1, ERBB2, EIF2AK2, ATG9B, EIF4G1, UBE2V1, GABARAP, FOXO3

Column: pone.0318280.s005.xlsx-DE-ARGs-Differentially_expressed_autophagy_related_genes
Genes (152): BAG1, TM9SF1, TP73, TOMM70, TSC2, CASP3, CTSB, CDKN1B, USP30, NLRC4, MBTPS2, SIRT2, CHMP6, PEA15, LAMP2, VAMP7, EIF2AK2, TUBB4A, TUBA4B, NRG3, MTMR14, CHAF1A, MVB12B, MAP1LC3B, CHMP2A, INS, CP, SH3GLB1, FADD, GAA, CHMP7, ARNT, RAB5A, WDFY3, EEF2K, PIK3C3, CAPN10, SRC, DYNC1H1, VIM, ULK3, COASY, LAMTOR1, CX3CL1, NRG2, RRAGD, WIPI1, EGFR, SERPINA1, MAPK3, TSC1, HSF1, INSR, BNIP1, GTPBP2, CANX, TSG101, PRKCD, DYNC1LI2, LAMTOR3, AKT1S1, DNAJB1, LAMTOR5, SLC38A9, GOPC, ULK2, CHMP2B, ATG7, BAG3, PTEN, PRKAB1, PIK3R4, RB1CC1, LAMTOR2, NPC1, RHEB, MAPK1, HIF1A, TUBB2B, DAPK2, PRKN, APOL1, TBK1, PLIN2, ATF6, VPS37A, NCKAP1, VEGFA, PRKAB2, FOXO1, ATG13, NFE2L2, HSPA8, TUBB6, DEPTOR, RGS19, DYNLL2, MVB12A, DNAJB9, CSNK2A1, NBR1, CASP8, IKBKE, RNASE1, UVRAG, RRAGC, ATM, TUBA1A, RAB24, PRKAA2, ATG16L1, ITPR1, HSPA5, ITGB4, CAMKK2, HSP90AB1, ACACA, TUBA8, TNFSF10, GABARAP, PRKAR1A, RAB33B, BNIP3L, CHMP3, ZFYVE1, RELA, VDAC1, CD46, ATG4A, ATG101, EEF1A1, UBA52, HDAC1, RAC1, HSPB8, KIF5B, WDR45, CHMP4B, IKBKB, RB1, TOMM20, SIRT1, RRAGB, EPAS1, RPTOR, CCL2, RAF1, DYNC1I2, TOMM40, CALCOCO2, STK11, PTK6

Column: pone.0318280.s005.xlsx-Mcode_protein-Important_modular_protein
Genes (36): CALCOCO2, RB1CC1, FOXO1, LAMTOR3, ATG16L1, GABARAP, LAMTOR5, BNIP3L, PRKAB1, CCL2, LAMP2, ZFYVE1, WDR45, ULK2, ATG101, PRKAB2, SLC38A9, RELA, PIK3R4, UVRAG, RHEB, TSC1, HDAC1, RRAGC, ATM, ATG4A, LAMTOR2, WIPI1, RRAGB, AKT1S1, RRAGD, NBR1, LAMTOR1, INS, ATG13, PRKAA2

Column: pone.0318280.s005.xlsx-Machine_learning-The_result_of_machine_learning
Genes (13): CHMP4B, PRKN, ATG101, TUBA1A, CASP8, MAP1LC3B, ULK2, TP73, HSP90AB1, PTK6, RRAGD, RAC1, TNFSF10

Column: pone.0318280.s005.xlsx-Machine_learning-Unnamed_1
Genes (30): SIRT1, MAP1LC3B, VAMP7, WDFY3, SRC, SH3GLB1, HIF1A, ARNT, BNIP3L, VDAC1, NFE2L2, TUBA1A, PRKAB2, KIF5B, DYNC1LI2, ATG101, GTPBP2, RPTOR, PTEN, CHMP2A, DEPTOR, TNFSF10, EIF2AK2, HSPB8, RRAGD, CALCOCO2, WIPI1, GABARAP, STK11, DYNLL2

Column: pone.0318280.s005.xlsx-Machine_learning-Unnamed_4
Genes (5): TNFSF10, TUBA1A, ATG101, MAP1LC3B, RRAGD
